Paper: PMC12781238
Gene lists read by software from the paper's tables and supplementary files (Rummagene). Names were converted to human gene symbols, whatever the organism studied; row order is not kept.

Column: 40246_2025_877_MOESM2_ESM.xlsx-Sheet2-node1
Genes (24): ARID1B, CALM1, CHD8, CREBBP, CTNNB1, EP300, HDAC4, HDAC8, KMT2D, KMT2E, MECP2, MED13L, NF1, PIK3CA, PTEN, SETD5, SIN3A, SMARCB1, SMARCC2, SPEN, TCF7L2, TRIP12, TRRAP, WDFY3
